Paper: PMC8184765
Gene lists read by software from the paper's tables and supplementary files (Rummagene). Names were converted to human gene symbols, whatever the organism studied; row order is not kept.

Column: 41419_2021_3858_MOESM4_ESM.docx-0-Target_protein
Caption: results showed DGCR5 primarily localized in the nucleus of TE1 and Kyse170 cells (Fig. **3**)  List of DGCR5 target proteins by starBase V2.0
Genes (6): FMR1, LIN28A, SRSF1, FUS, EIF4A3, UPF1
